Paper: PMC9618774
Source: Rummagene, which extracts columns of genes from supplementary tables. Genes are given as human symbols even where the study used another organism, and not in the table's order.

Column: main.nxml--UCSC_RefGene_Name
Caption: three brain regions of interest: the substantia nigra, putamen basal ganglia, and frontal cortex (**Table 5**)  History of clinical depression EWAS CpGs and Functional Genetics. QTL analysis, methylation QTLs (cis-meQTL) SNPs → CpGs (Dutch Biobank) and SNPs →expression (GTEx). Expression based on transcripts in samples from three brain regions (putamen basal ganglia, frontal cortex, and substantia nigra) from GTExCSDC2ZNF529-AS1LAMC2BTN3A2CCNOPM20D1CPNE1FAM180BNIPSNAP3A
Genes (22): ARHGAP22, CCL18, CLIC1, CLIC5, CLYBL, CSTPP1, CTDP1, EPAS1, GCNT2, LAMC2, MEGF6, NIPSNAP3B, NME5, PITPNM2, PTPRD, SLC7A14, SPAG4, TBC1D14, TEF, TMEM200B, WNT3, ZNF790

Column: main.nxml--CpG_Chr
Genes (27): ABCB9, ARL6IP4, C2, C4A, C4B, CLIC1, CYP21A2, DESI1, HLA-C, HLA-DMA, HLA-DQA1, HLA-DQB2, HLA-DRB1, HLA-DRB5, KMT5A, NCR3, NEU1, NUCKS1, PBX2, PMM1, PSMB9, RAB29, SKIC2, SLC41A1, TEF, TRIM38, UQCC1

Column: main.nxml--Type
Genes (9): ABCA1, ARHGAP22, CLYBL, CTDP1, DDB2, LAMC2, NUCKS1, PLPP1, SLC26A9

Column: main.nxml--SNP_Gene
Genes (8): ABCA1, DDB2, LAMC2, MCIDAS, PHF20, PITPNM2, SLC17A3, ZNF790

Column: main.nxml--Transcript_Gene
Genes (12): BTN3A2, CDK2AP1, CPNE1, CTDP1, CTNNA1, EPB41, GCNT2, LAMC1, MEI1, MYBPC3, NIPSNAP3A, PM20D1

Column: main.nxml--Symbol
Genes (8): BTN3A2, CCNO, CPNE1, CSDC2, FAM180B, LAMC2, NIPSNAP3A, PM20D1

Column: mmc1.xlsx-Supplemental_Table_1-Unnamed_4; mmc1.xlsx-Supplemental_Table_1-Unnamed_33
Caption: Multimedia component 1
Genes (1680): A4GALT, AASS, AATF, ABCA1, ABCA5, ABCA8, ABCB6, ABCB8, ABHD10, ABHD16B, ABLIM3, ABRA, ABRACL, ABTB2, ACAD8, ACADS, ACER3, ACP7, ACRBP, ACSF2, ACSL1, ACSS1, ACSS3, ACTN3, ACTR3, ADAM30, ADAM32, ADAMTS10, ADAMTS15, ADAMTS17, ADAMTS5, ADAMTS7, ADAMTS9, ADAP2, ADCY2, ADCY6, ADCY8, ADGRB1, ADGRD1, ADGRE3, ADGRL2, ADIRF, ADISSP, ADORA3, ADPRH, ADRA1D, AEN, AFF1, AGAP3, AGBL2, AHDC1, AHNAK, AIFM2, AIG1, AK3, AKAP12, AKAP5, AKAP6, AKT2, ALCAM, ALDH1A3, ALDH1L1, ALDH2, ALKAL2, ALOX12B, ALOX15, ALOX5, ALOX5AP, ALPI, ALX3, ALX4, ALYREF, AMOTL2, AMPD3, AMZ1, ANGPT4, ANKLE1, ANKRD11, ANKRD33B, ANKRD34A, ANKRD34C, ANKRD40CL, ANKRD45, ANKRD9, ANKS1A, ANO3, ANP32A, ANXA4, AOPEP, AOX1, AP3B2, APCDD1L, AQP1, AQP10, AQP11, ARAP3, ARFGEF3, ARHGAP10, ARHGAP18, ARHGAP20, ARHGAP22, ARHGAP24, ARHGAP27, ARHGAP35, ARHGAP40, ARHGAP44, ARHGEF10, ARHGEF10L, ARHGEF12, ARHGEF28, ARHGEF3, ARID3A, ARID3C, ARL1, ARL3, ARL5C, ARMC9, ARMH3, ARMH4, ARNT2, ARPC1B, ARRDC4, ARVCF, ASAP1, ASGR1, ATAD3C, ATF7IP, ATG2A, ATG9B, ATL3, ATOH8, ATOX1, ATP10A, ATP1A2, ATP6V0D1, ATP8B4, ATXN2, AVPI1, B3GAT2, B3GNT2, B3GNT4, B3GNT7, B3GNT9, B4GALT3, B4GALT5, BAHCC1, BARX1, BATF2, BAZ2B, BCAR3, BCL2L2, BCL9, BHLHA9, BHLHE22, BHLHE41, BIK, BMPER, BMPR1A, BMPR2, BNIP3, BOC, BPNT2, BRCA2, BRPF3, BSX, BTAF1, BTBD19, BUD31, C11orf24, C11orf87, C19orf38, C1QL1, C1QTNF2, C1orf105, C1orf21, C1orf53, C1orf56, C2CD2L, C2CD4A, C3orf62, C6orf118, C6orf89, C8orf48, C8orf58, CA3, CA4, CACHD1, CACNA2D1, CALHM1, CALML5, CAMK2N1, CAMKMT, CAMKV, CAMLG, CAMP, CAMTA1, CAPN12, CARD10, CARD11, CARD14, CARS2, CATSPERQ, CATSPERZ, CAV1, CAVIN2, CBFA2T3, CBLN2, CBS, CBX7, CC2D1B, CCDC106, CCDC107, CCDC124, CCDC150, CCDC170, CCDC3, CCDC33, CCDC40, CCDC88B, CCDC88C, CCK, CCL18, CCND2, CCNJL, CCNL1, CCNY, CCR7, CD1D, CD22, CD248, CD302, CD6, CD70, CD81, CD86, CDADC1, CDC20, CDC42BPB, CDC42BPG, CDH11, CDH13, CDH17, CDH20, CDH23, CDH4, CDHR4, CDK14, CDK15, CDK19, CDK2AP1, CDKN2AIP, CDYL, CELF5, CELSR1, CELSR3, CENATAC, CENPC, CENPH, CEP15, CEP152, CFAP161, CFAP36, CFAP73, CFAP91, CFDP1, CHD4, CHD5, CHD8, CHD9, CHL1, CHMP4C, CHRNB1, CHRNB4, CHRNE, CHST11, CHST13, CHST3, CHST6, CIART, CIBAR2, CLDN11, CLDN7, CLEC4G, CLIC1, CLIC4, CLINT1, CLK2, CLMB, CLMP, CLN8, CLNK, CLPB, CLPTM1L, CLSPN, CLSTN2, CLVS2, CLYBL, CNIH2, CNKSR3, CNN3, CNOT6L, CNPY3, CNTN4, CNTNAP5, COBLL1, COL1A1, COL23A1, COL5A1, COL6A1, COMP, COPZ1, CORO1C, CORO2B, COX10, COXFA4L2, CPA1, CPAMD8, CPEB3, CPLANE2, CPNE2, CPNE9, CPSF1, CRABP1, CRABP2, CRACR2B, CRHBP, CRISPLD1, CRKL, CRLF1, CRTAC1, CRYM, CSMD1, CSNK1G2, CSPG5, CSRNP2, CST3, CTDSP2, CTNNA1, CTNND2, CTSZ, CTTNBP2, CUEDC1, CUX2, CX3CL1, CXCL6, CXCR5, CXXC5, CYB561D2, CYB5R1, CYB5R2, CYC1, CYFIP1, CYP26C1, CYP27A1, CYP27C1, CYP2A13, CYP2J2, CYP4X1, CYRIA, DAAM1, DAAM2, DAB2IP, DAP, DAPK2, DBP, DBX1, DCDC2, DCUN1D5, DDAH1, DDAH2, DDN, DEDD2, DEF6, DENND3, DENND5B, DGAT1, DGKI, DHH, DHRS11, DHX8, DIP2B, DIP2C, DIS3L2, DISP2, DKK1, DLG5, DLGAP2, DLL1, DNAAF11, DNAH17, DNAH2, DNAH9, DNAJB6, DNER, DNMBP, DOCK2, DOCK3, DOCK7, DOK1, DOK2, DPAGT1, DPEP2, DPF3, DPP6, DPY19L3, DPY19L4, DQX1, DRC12, DRC7, DRD1, DSCAML1, DTX1, DTX3, DUOX2, DUSP1, DUSP14, DUSP16, DYNC1H1, DYNC1LI1, DYNLT2B, DZANK1, E2F7, EBF1, EBF3, ECE1, ECHDC3, EDIL3, EEFSEC, EFEMP2, EFNA3, EFNB2, EFR3B, EGF, EGFL8, EGLN2, EGR3, EHD1, EHD4, ELANE, ELMOD2, EMC3, EMID1, EMP2, EMSY, EMX1, EN1, ENPP5, ENTREP2, EPAS1, EPB41L3, EPB41L4A, EPHA2, EPHA7, EPHB1, EPHB3, EPHX1, EPO, EPS15, EPS15L1, EPS8L2, EPX, ERICH1, ERICH6B, ESAM, ESPN, ESPNL, ESRP2, ESYT2, ETS1, ETV5, ETV6, EVA1B, EVL, EVPL, EVX2, EXD3, EXPH5, F11R, F2R, FAAP20, FABP3, FADS2, FAM107B, FAM114A1, FAM13A, FAM167B, FAM171A1, FAM171A2, FAM171B, FAM194C, FAM20A, FAM234A, FAM234B, FAM43B, FAM50B, FAM78B, FAM81A, FAM89A, FANCE, FASLG, FAT4, FAXDC2, FBN1, FBRSL1, FBXL18, FBXL4, FBXO16, FBXO48, FCER1G, FCER2, FCHSD2, FCRL3, FER1L5, FFAR4, FGD5, FGF11, FGF12, FGF19, FGFBP1, FGR, FH, FHL3, FHOD1, FIGLA, FJX1, FLT1, FMO1, FMO2, FN3K, FNTB, FOXF2, FOXI3, FOXK1, FOXO1, FPR2, FREM3, FRMD4A, FRMPD1, FRYL, FSCN1, FSTL4, FUCA1, FXYD7, FYN, FZD1, FZR1, G0S2, GADD45G, GAK, GAL3ST3, GAL3ST4, GALNS, GALNT10, GALNT2, GALNT6, GALNT9, GALNTL6, GAPT, GAPVD1, GATA6, GATAD2B, GBGT1, GCC1, GCNT2, GDF10, GDF7, GDPD5, GIMAP4, GIN1, GIPR, GJA3, GJC2, GJD2, GLB1L, GLIS2, GLOD4, GLT1D1, GMDS, GMFB, GMNN, GNA12, GNAI2, GNAQ, GNB1, GNG11, GNG7, GNMT, GOLGA5, GOLGA7B, GPAA1, GPBP1L1, GPC6, GPR176, GPR180, GPR25, GPR39, GPSM2, GPX2, GRAMD1B, GRAMD1C, GRAMD4, GRB10, GRB14, GREB1L, GRHL3, GRID1, GRID2IP, GRIN2B, GRIN2C, GRK3, GRK5, GRPEL2, GSC2, GSDMD, GSTA4, GSX2, GTF2E2, GUCA1A, GUCD1, GULP1, GZMM, H4C4, HAAO, HACD3, HAPLN1, HAPLN4, HAS1, HBEGF, HBP1, HDAC4, HECA, HECW1, HES1, HHEX, HID1, HIP1R, HK3, HLA-DMB, HLX, HMG20A, HMX2, HNRNPA3, HOMER1, HOOK1, HOOK3, HOXA13, HOXA7, HOXB13, HOXB2, HOXB3, HOXB4, HOXB9, HOXD10, HOXD12, HRC, HRH3, HS3ST3B1, HS3ST4, HSD17B7, HSPA1B, HSPA1L, HSPG2, HTR1B, HTR1E, HTT, HUNK, ID3, IDNK, IFNG, IFT38, IGFBP1, IGFBP4, IGFBP5, IGFBP6, IGSF21, IGSF8, IKZF4, IL13, IL17RD, IL18RAP, IL1R2, IL27, IL2RA, IL7, IMPA2, INAVA, INHBB, INPP5A, INSM1, INTS10, IQGAP2, IQGAP3, IQSEC1, IRAK2, IRF8, IRS2, IRX1, ISL1, ISL2, ISM1, ITCH, ITGA11, ITGA2B, ITGA5, ITGAE, ITGAX, ITPKA, ITPR2, ITPR3, ITPRIP, IVNS1ABP, IZUMO1, JAKMIP3, JAM2, JAM3, JARID2, JAZF1, JCAD, JPH3, KANK4, KANSL1L, KAT2B, KAT7, KATNIP, KAZALD1, KCNA2, KCNB2, KCNC3, KCND2, KCNH3, KCNIP4, KCNJ10, KCNK12, KCNK6, KCNN2, KCNS1, KCNT1, KCTD10, KCTD2, KDM2B, KDM4B, KHDC4, KHDRBS2, KIAA0319L, KIAA0513, KIAA1614, KIF16B, KIF18B, KIF1B, KIF1C, KIF21A, KIF21B, KIF26A, KIF26B, KIF5C, KIFC1, KIRREL1, KISS1, KISS1R, KLB, KLC3, KLF15, KLF4, KLF7, KLHDC1, KLHDC4, KLHL14, KLHL26, KLHL29, KLHL30, KLHL36, KLK4, KRT222, KRT27, KRT35, KRT78, L3MBTL2, LAMA5, LAMB2, LAMC1, LAMC3, LARS2, LBH, LCE1F, LCP1, LDLRAP1, LEKR1, LETM2, LFNG, LGR4, LGR6, LHFPL2, LHFPL3, LHFPL6, LHX2, LILRB1, LIMD1, LIME1, LIN7A, LINGO3, LIPE, LIPK, LIPT2, LLGL1, LMCD1, LMF1, LMO2, LMO7, LMOD1, LMTK1, LMTK3, LMX1A, LMX1B, LNX1, LOXL1, LOXL2, LOXL3, LOXL4, LPCAT1, LRFN1, LRG1, LRIG1, LRP1, LRP5, LRP6, LRPAP1, LRRC2, LRRC3B, LRRC43, LRRC47, LRRC56, LRRC58, LRRC59, LRRC8C, LRRK1, LTBP1, LTC4S, LUC7L2, LURAP1L, LUZP2, LYPD6, LZTS1, M1AP, MACC1, MACF1, MACROD1, MACROD2, MAFA, MAGI2, MALL, MAML2, MAML3, MAN1C1, MANSC1, MAP1A, MAP2, MAP3K12, MAP3K5, MAP3K6, MAP7, MARCKS, MARCKSL1, MAST1, MAST3, MB, MBOAT2, MCAM, MCCC2, MCMBP, MCOLN2, MDGA2, MECOM, MED13L, MEF2C, MEGF11, MEGF6, MEGF8, MEIS1, MEST, METAP1D, METAP2, METTL24, MEX3D, MFAP4, MFHAS1, MFSD2B, MGAT4A, MGAT5, MICAL2, MICU3, MIGA2, MINAR1, MINDY4, MKLN1, MLLT1, MMEL1, MMP14, MMP15, MMP17, MMP2, MNT, MORN1, MOSMO, MOXD1, MPC1, MPPED2, MRC2, MRGPRE, MRPL12, MRPL17, MRPS15, MRPS17, MRPS28, MRPS31, MS4A4A, MSC, MSI1, MSX1, MSX2, MT1H, MTG2, MTNR1A, MTURN, MVB12B, MYC, MYF6, MYH10, MYH9, MYLK3, MYO10, MYO15B, MYO1E, MYT1L, NAA40, NADK, NADSYN1, NAGK, NAPG, NAT16, NBEA, NBEAL2, NBPF1, NCKAP1L, NCKAP5L, NCLN, NDNF, NDUFS5, NDUFS7, NEFH, NEFL, NEK1, NEK8, NEURL3, NEXN, NFAM1, NFATC2, NFIX, NHLH1, NHLRC1, NHLRC4, NHSL3, NIPAL1, NIPSNAP2, NIPSNAP3B, NKX1-2, NKX2-6, NKX3-1, NKX6-2, NKX6-3, NME5, NMNAT1, NMNAT2, NOD2, NOL3, NOS1, NOTCH1, NOTCH3, NOTCH4, NOTUM, NOVA2, NPAS1, NPFFR1, NPHP4, NPLOC4, NPM3, NPNT, NPR1, NPR3, NPTX2, NPY1R, NPY5R, NR1D1, NR2E1, NR2F1, NR2F6, NR4A2, NRARP, NRIP1, NRN1, NRSN2, NSMCE1, NSUN4, NSUN6, NT5C1A, NTF3, NTN3, NTN4, NTSR1, NUAK1, NUBPL, NUCKS1, NUP93, NUTM2F, NXN, NXPH1, NXPH4, NYAP1, NYNRIN, OBP2B, OCSTAMP, OPA3, OPCML, OR10C1, OR11A1, OR2A2, OR52B6, OR5A2, ORAI3, OSBP2, OTOP2, OTULIN, OTX1, OVOL2, OXR1, P2RX1, PABPC4L, PABPN1L, PADI3, PANX3, PAPLN, PARD6B, PARM1, PARVA, PATL1, PAX5, PAX6, PAX9, PBX1, PBX2, PCBP4, PCDH17, PCDH20, PCMTD1, PCNT, PCNX2, PCNX3, PCOLCE2, PCSK1, PCSK2, PCSK9, PDCD1, PDCD11, PDE6H, PDE7B, PDGFB, PDGFRB, PDK4, PDXK, PDZD2, PDZK1IP1, PEAK1, PEAR1, PELI2, PER3, PEX14, PFDN1, PFKFB3, PFN3, PGM2, PHACTR1, PHACTR3, PHOX2A, PIEZO1, PIGR, PIK3AP1, PIK3CB, PIK3R6, PINX1, PIP4P2, PIP5K1B, PITPNM2, PITX1, PKD1L1, PKP3, PLBD1, PLCH1, PLCL2, PLD2, PLD4, PLD5, PLEKHA6, PLEKHA7, PLEKHG2, PLEKHM2, PLK5, PLSCR3, PLXDC1, PLXNB2, PLXND1, PNPLA2, PODN, POU2F3, POU3F3, POU6F1, PPFIA3, PPFIBP2, PPM1E, PPM1F, PPP1R10, PPP1R15B, PPP1R3G, PPP2R3A, PPP6R1, PRDM11, PRDM14, PRDM6, PRICKLE1, PRICKLE2, PRKACG, PRKCE, PROCR, PRPF8, PRR35, PRRT2, PRTFDC1, PRTG, PRTN3, PSD, PSKH1, PSMD11, PSTPIP2, PTCRA, PTF1A, PTGES3, PTPN6, PTPRG, PTPRZ1, PTTG1, PTTG1IP, PYGB, QRFP, RAB13, RAB19, RAB26, RAB2A, RAB31, RAB38, RAB3C, RAB3IL1, RAB42, RABGEF1, RAC2, RAD51AP2, RAD52, RAI1, RALGAPB, RAMAC, RAPGEF2, RASA3, RASD2, RASGEF1B, RASL10B, RASSF10, RAVER2, RBKS, RBM20, RBM33, RBM45, RDH10, RELB, REM1, RESP18, RFLNA, RFNG, RFTN1, RGMB, RHBDL1, RHBDL3, RHOJ, RHOQ, RIGI, RIIAD1, RIMBP2, RIMS1, RIN1, RIN3, RING1, RIPOR1, RIPOR3, RND2, RNF14, RNF144B, RNF207, RNF220, RNF26, RNPC3, ROBO3, ROCK2, ROR2, RORA, RPGRIP1, RPL30, RPL37, RPL39L, RPN1, RPP21, RPP40, RPS6KA1, RPS6KA2, RPS6KB2, RRAGD, RRM1, RSPH3, RSPH6A, RSPH9, RTBDN, RTKN2, RTN4RL1, RUBCNL, RUNX3, RUSC2, RXRA, RXRB, RYBP, S100A6, S1PR1, SAC3D1, SALL2, SAMD12, SAMD9, SAP30, SAV1, SBF1, SBF2, SCARB2, SCGN, SCIMP, SCIN, SCN1B, SCN8A, SCN9A, SCTR, SCUBE3, SDCCAG8, SDE2, SDHAF3, SDK2, SDS, SECTM1, SEL1L3, SELENOV, SEMA4A, SEMA5A, SEMA6A, SERINC2, SERINC5, SERPINB6, SERTAD2, SESN3, SESTD1, SETBP1, SETD1A, SFMBT2, SFRP2, SFXN2, SFXN5, SGK3, SGMS2, SGPP2, SGTA, SH3BGRL2, SH3BP1, SH3BP5L, SH3GLB2, SH3RF3, SH3TC1, SHANK2, SHF, SHQ1, SHROOM1, SIDT2, SIGLEC5, SIGLEC8, SIM1, SIN3A, SIX2, SIX3, SKIDA1, SKOR1, SLBP, SLC11A2, SLC12A5, SLC12A7, SLC12A9, SLC16A11, SLC16A12, SLC16A5, SLC16A9, SLC17A4, SLC17A7, SLC17A9, SLC1A2, SLC20A2, SLC22A11, SLC22A15, SLC22A23, SLC25A28, SLC25A31, SLC27A1, SLC2A10, SLC2A12, SLC30A10, SLC35B4, SLC38A2, SLC39A1, SLC43A2, SLC44A2, SLC46A1, SLC49A3, SLC49A4, SLC5A5, SLC6A11, SLC6A17, SLC6A18, SLC6A3, SLC7A1, SLC8A2, SLC9A1, SLC9A3, SLC9A9, SLFN12L, SLFN13, SLIT1, SLIT3, SLITRK3, SLPI, SLX4, SMCO4, SMIM3, SMO, SMPD3, SMPDL3B, SMYD1, SMYD3, SNED1, SNN, SNORC, SNTG2, SNX29, SNX32, SOBP, SOCS1, SORCS3, SORL1, SORT1, SOWAHB, SOX1, SOX14, SOX17, SOX5, SOX7, SPAG4, SPARC, SPATA20, SPC24, SPEF1, SPEG, SPINK13, SPINK8, SPMIP4, SPOCK1, SPRY2, SPRYD3, SPTBN1, SPTBN2, SPTBN4, SRCIN1, SRP68, SRPK2, SRSF12, SRSF3, SSB, SSBP2, SSTR2, SSTR4, ST3GAL5, ST6GALNAC2, ST6GALNAC5, ST6GALNAC6, ST8SIA3, ST8SIA5, STAB1, STAC, STAP1, STARD10, STIM1, STK32C, STK38L, STRA8, SUFU, SULT4A1, SUN2, SUPT3H, SURF4, SUSD4, SUSD5, SUSD6, SV2C, SWSAP1, SYDE1, SYDE2, SYNDIG1, SYNGAP1, SYPL2, SYT16, SYT8, TAF3, TAF4, TAFA1, TAMM41, TAP1, TARS3, TBC1D1, TBC1D13, TBC1D14, TBC1D16, TBC1D19, TBC1D23, TBKBP1, TBR1, TBX15, TBXT, TCF25, TEAD1, TEF, TEN1, TENM4, TENT5A, TEX30, TFAP2A, TFAP2D, TFR2, TGFBI, TGFBR3, TGIF2, TGM7, TGOLN2, THBS2, THSD7A, TIAM1, TIAM2, TIFA, TIFAB, TIMP2, TIPE3, TKFC, TLCD3A, TLCD3B, TLCD5, TLK1, TLX2, TM4SF19, TM6SF2, TM9SF3, TMC8, TMED9, TMEM150B, TMEM168, TMEM200B, TMEM209, TMEM220, TMEM270, TMEM41A, TMEM63A, TMEM9, TMEM94, TMF1, TNC, TNF, TNFRSF1B, TNFRSF21, TNK1, TNKS2, TNPO1, TNS2, TNS3, TNS4, TNXB, TOM1L1, TOP1MT, TOPBP1, TOR4A, TP53INP2, TP73, TPCN2, TPH2, TRABD2A, TRAF4, TRAM2, TRANK1, TREML1, TREML2, TRERF1, TRIM2, TRIM29, TRIM35, TRIM47, TRIM56, TRIM60, TRIM63, TRIM71, TRIO, TRIP10, TRPC3, TRPC6, TRPM5, TSKU, TSPAN11, TSPAN15, TSPAN18, TSPAN2, TTBK1, TTC27, TTC28, TTLL8, TTYH2, TTYH3, TUBB, TUBGCP3, TUBGCP6, TVP23A, TWIST2, TXNDC11, UBA2, UBASH3B, UBE2E2, UBE2F, UBE2O, UBN2, UBXN2A, ULBP2, UNC13A, USO1, USP36, USP42, USP47, USP6NL, UTP18, UVRAG, UXS1, VAC14, VAT1, VAV1, VAX2, VGF, VMP1, VOPP1, VPS37C, VPS52, VRTN, VSIG10, VSIG2, VSNL1, VSTM2A, VSTM2L, VTCN1, VWA3B, VWA7, VWC2, VWF, WDFY4, WDR37, WDR72, WDR82, WFDC2, WFIKKN1, WIPF1, WNT10A, WNT10B, WNT11, WNT3, WNT7B, WRAP73, WSB2, WSCD1, XKR5, XKR6, XXYLT1, YIF1A, YPEL2, YPEL4, ZAR1, ZBTB18, ZBTB46, ZBTB47, ZBTB7B, ZBTB9, ZC3H12C, ZC3H12D, ZC3H3, ZCCHC14, ZCCHC8, ZDHHC2, ZFAND3, ZFAT, ZFP2, ZFP30, ZFPM1, ZFPM2, ZFYVE28, ZGRF1, ZIC5, ZIK1, ZKSCAN2, ZMAT2, ZMIZ1, ZMYND19, ZNF132, ZNF141, ZNF18, ZNF215, ZNF225, ZNF229, ZNF235, ZNF251, ZNF256, ZNF284, ZNF285, ZNF318, ZNF35, ZNF395, ZNF420, ZNF433, ZNF440, ZNF45, ZNF462, ZNF470, ZNF471, ZNF492, ZNF501, ZNF513, ZNF540, ZNF544, ZNF552, ZNF555, ZNF560, ZNF572, ZNF578, ZNF600, ZNF608, ZNF609, ZNF623, ZNF625, ZNF653, ZNF660, ZNF69, ZNF697, ZNF701, ZNF783, ZNF785, ZNF787, ZNF790, ZNF792, ZNF793, ZNF835, ZNF844, ZNF85, ZNF878, ZNRF1, ZSCAN1

Column: mmc1.xlsx-Supplemental_Table_3-Unnamed_5
Caption: Multimedia component 1
Genes (17): ARHGAP22, CLIC1, CLYBL, CSTPP1, CTDP1, EPAS1, GCNT2, LAMC2, NIPSNAP3B, NME5, PITPNM2, PTPRD, SPAG4, TBC1D14, TEF, TMEM200B, ZNF790

Column: mmc1.xlsx-Supplemental_Table_3-Unnamed_11
Caption: Multimedia component 1
Genes (20): ABCA1, ACO2, ARHGAP22, BRD8, CLYBL, CSTPP1, CTDP1, DDB2, EPAS1, GCNT2, LAMC2, MCIDAS, NUCKS1, PHF20, PITPNM2, PLPP1, PTPRU, SLC17A3, SLC26A9, ZNF790
